Paper: PMC10032142
Source: Rummagene, which extracts columns of genes from supplementary tables. Genes are given as human symbols even where the study used another organism, and not in the table's order.

Column: jpr-16-973.nxml--Gene
Caption: (GAPDH) using the 2–ΔΔCT method. The primer sequences used for qPCR are listed in **Table 1**  Primer Sequences Used for qRT-PCRAKT3ATF2GNAI3GSK3BPIK3C3PIK3CBPPP2CASQSTM1GAPDH
Genes (9): AKT3, ATF2, GAPDH, GNAI3, GSK3B, PIK3C3, PIK3CB, PPP2CA, SQSTM1
